Paper: PMC12863192
Source: Rummagene, which extracts columns of genes from supplementary tables. Genes are given as human symbols even where the study used another organism, and not in the table's order.

Column: Supplemental_Table_S7.xlsx-Supplemental_Table_S7-Unnamed_3
Genes (497): AAK1 ADAMTS14 ADAMTSL4 ADM AFG2A AGAP1 AGO4 AK1 AKAP11 AKIP1 AKR1C1 AKR1C2 AMHR2 ANGPT1 ANKRD10 ANKRD45 ANKRD46 ANP32B ANTXR2 ANXA1 APIP APLP2 ARFGEF1 ARID5B ARL4A ARL4C ASAH1 ASB1 ASH2L ATF5 ATF7IP ATF7IP2 ATG2A ATP11B ATP1B3 AVP BATF2 BBC3 BBS12 BHLHE40 BLVRA BMP2K BORCS5 BPGM BSG BST2 BTG1 BTG2 C11orf71 C12orf76 C1GALT1 CA1 CA8 CAB39 CAT CCAR2 CCDC74A CCDC88B CCND1 CCND2 CCNE2 CD2AP CD46 CD47 CD52 CD58 CD69 CD83 CD9 CDC42EP1 CDC42EP3 CDK6 CDKN2C CEP162 CERS2 CHD4 CHID1 CHPF CHRNA10 CHST12 CHST2 CITED2 CLEC11A CLNS1A CLTCL1 CMBL CNKSR3 CNPY2 CNRIP1 COA1 COL15A1 COL18A1 CPEB4 CPPED1 CREBRF CSTB CTR9 CTSB CTSC CTSD CTSL CXCL2 CXCL3 CYB5R4 CYBRD1 CYSTM1 CYTH1 DAPK1 DAZAP1 DBN1 DEAF1 DECR1 DENND5B DERL1 DGCR2 DHRS13 DIPK1C DLL3 DMBX1 DMKN DNAJB1 DRAM1 DRAP1 DUSP1 DUSP23 E2F5 ECI2 EED EEIG2 EGFL7 EGR1 EIF3H EIF5 ELF3 ELOVL6 EMID1 EMX1 EN1 ENC1 ENDOD1 EP300 EPB41 EPHB6 EPHX2 EREG ERMP1 ETFA EXO1 FAM110A FAM20B FAM89A FBXO43 FCGR2A FDXR FEM1B FEZ1 FGF2 FGFR3 FKBPL FLOT2 FMNL2 FOSL1 FSCN1 FTH1 FTL FXN GADD45A GALM GATA2 GCAT GFI1B GIGYF1 GIPC1 GLRX5 GLUL GMPR GNPDA1 GOLGA4 GOLIM4 GPAT3 GPR68 GYPC H1-2 H1-3 H1-4 H1-5 H2AC6 H2BC11 H2BC12 H2BC5 H4C3 H4C8 HAPLN3 HBB HBE1 HBZ HDDC2 HEMGN HHEX HIBCH HMGCS1 HNRNPAB HNRNPLL HPCAL1 HSPB1 HTATIP2 HTR1F ICAM2 ICAM3 ICAM5 ID1 ID2 IER3 IER5 IFITM1 IGFBP4 IGSF3 IL6 ILK IMPA2 INAFM1 INSIG1 INTS8 IQGAP2 ISYNA1 ITPRIP JSRP1 JUND JUP KAT2B KCNN1 KCNN4 KEL KIF2A KIT KLF6 KLRF1 KRCC1 KRT19 LAPTM4B LAPTM5 LARP1 LBR LCOR LDHA LETM1 LETMD1 LGALS1 LGALS3 LIMK2 LIN28A LMO2 LPCAT1 LRRC59 LSM3 LYN LYSMD2 MAGI3 MANEAL MANSC1 MAP1LC3B MAP3K3 MATN1 MBD3 MBOAT2 MDK MED13L METTL25B MEX3B MFGE8 MGARP MGAT3 MIIP MINPP1 MITF MKNK2 MOCS2 MPC2 MPST MRAP2 MRPL16 MRPL47 MRPL48 MRPL49 MRPS10 MSL2 MYEOV MYL4 MYLIP NABP1 NADK NAIF1 NAP1L4 NAT10 NAV1 NCOA1 NCR3LG1 NDUFB4 NDUFB9 NEDD4L NEK9 NENF NET1 NFKBIA NLK NMU NPW NR2F2 NRIP1 NSMCE2 NT5C2 NUP58 NUP98 OR2AT4 OR2B6 P2RY1 P4HB PARD6B PCTP PDCD4 PDCL2 PDLIM1 PDZD8 PFKFB4 PFKL PGAP2 PGAP3 PGLYRP4 PHB1 PHF19 PHLDB1 PICALM PIK3CB PIM1 PKM PLAAT3 PLIN2 PLIN3 PNRC1 PPP1R14C PPP1R35 PPP1R9B PPTC7 PRELID2 PRKAA1 PRKAR2B PRKCA PRKCB PRNP PRSS23 PSAP PSMA1 PTBP1 PTDSS1 PTGER3 PTGES2 PTPRC PYCR2 RAB31 RAC3 RAD54L RALB RBCK1 RELN RHAG RHOG RMDN1 RNASE1 RNASET2 RNF182 RNF213 RNF24 RNH1 RPS6KC1 RTN4 RYBP S100A11 S100A6 SACK1A SAMSN1 SARS1 SARS2 SAT2 SCARB1 SCG3 SEMA7A SENP7 SERPINH1 SIAH2 SIGIRR SKA1 SLC10A4 SLC13A3 SLC25A37 SLC25A39 SLC26A11 SLC29A1 SLC2A3 SLC39A3 SLC4A1 SLC6A6 SLC7A5 SMARCD2 SNX18 SOCS3 SOS1 SP6 SPCS3 SPTA1 SRD5A3 SRSF7 SSBP2 SSBP4 ST3GAL5 ST6GAL1 ST7 STAR STAT5B STC2 STEAP1B SVIP SYNGR1 SYNJ2 SYT10 TAC3 TAF10 TBC1D17 TEAD1 TEX15 TFRC TGFBR1 TGIF1 THADA THEMIS2 TKT TLCD4 TMA16 TMEM106A TMEM141 TMEM183A TMEM98 TMOD2 TMSB10 TNIK TPD52L1 TPP1 TPST2 TRANK1 TRIB2 TRIM24 TRIM27 TRIM38 TRIM5 TRIM58 TRMT1 TRPV2 TSKU TSPAN5 TST TTF2 TUBA1A TUBB2A TUBB4A UBC UBE2D2 UBE2F UBE2S USP6NL VCL VEPH1 VGF VPS16 VPS45 WDR18 WIPF3 WNK1 WRNIP1 XPC XPR1 YPEL3 ZC3H8 ZDHHC19 ZEB2 ZFP36L2 ZFPM2 ZHX1 ZKSCAN8 ZMYND8 ZNF121 ZNF165 ZNF273 ZNF431 ZNF518B ZNF582 ZNF672 ZNF700 ZNF706

Column: Supplemental_Table_S7.xlsx-Supplemental_Table_S7-Unnamed_4
Genes (550): AAK1 ADAMTS14 ADAMTSL4 ADM AFG2A AGAP1 AGO4 AK1 AKAP11 AKIP1 AKR1C1 AKR1C2 ALAS2 AMHR2 ANGPT1 ANKRD10 ANKRD45 ANKRD46 ANP32B ANTXR2 ANXA1 APIP APLP2 ARFGEF1 ARID5B ARL4A ARL4C ASAH1 ASB1 ASH2L ATF5 ATF7IP ATF7IP2 ATG2A ATP11B ATP1B3 AVP BATF2 BAX BBC3 BBS12 BCAT2 BHLHE40 BLVRA BMP2K BORCS5 BPGM BSG BST2 BTG1 BTG2 C11orf71 C12orf76 C1GALT1 CA1 CA8 CAB39 CALR CAT CCAR2 CCDC74A CCDC88B CCND1 CCND2 CCNE2 CD164 CD2AP CD46 CD47 CD52 CD58 CD69 CD83 CD9 CDC42EP1 CDC42EP3 CDK6 CDKN2C CEP104 CEP162 CERS2 CHD4 CHID1 CHPF CHRNA10 CHST12 CHST2 CITED2 CLEC11A CLNS1A CLTCL1 CMBL CNBP CNDP2 CNKSR3 CNPY2 CNRIP1 COA1 COL15A1 COL18A1 COPZ1 CPEB4 CPPED1 CREBRF CSTB CTR9 CTSB CTSC CTSD CTSL CXCL2 CXCL3 CYB5R4 CYBRD1 CYSTM1 CYTH1 DAPK1 DAZAP1 DBN1 DEAF1 DECR1 DENND5B DERL1 DGCR2 DHPS DHRS13 DIPK1C DLL3 DMBX1 DMKN DNAJB1 DNASE2 DRAM1 DRAP1 DUSP1 DUSP23 E2F5 ECI2 EED EEIG2 EGFL7 EGR1 EIF3H EIF5 ELF3 ELOVL6 EMID1 EMX1 EN1 ENC1 ENDOD1 EP300 EPB41 EPHB6 EPHX2 EREG ERMP1 ETFA EXO1 EZH1 FADS1 FAM110A FAM20B FAM89A FBXO43 FCGR2A FDXR FEM1B FEZ1 FGF2 FGFR3 FIG4 FKBPL FLOT2 FMNL2 FOSL1 FSCN1 FTH1 FTL FUT1 FXN GADD45A GALM GATA1 GATA2 GCAT GFI1B GIGYF1 GIPC1 GLRX5 GLUL GMPR GNPDA1 GOLGA4 GOLIM4 GPAT3 GPR68 GYPC H1-10 H1-2 H1-3 H1-4 H1-5 H2AC6 H2BC11 H2BC12 H2BC5 H4C3 H4C8 HAPLN3 HBB HBD HBE1 HBG1 HBG2 HBZ HDAC6 HDDC2 HEMGN HHEX HIBCH HMGCS1 HNRNPA1 HNRNPAB HNRNPLL HPCAL1 HSPB1 HTATIP2 ICAM2 ICAM3 ICAM5 ID1 ID2 IER3 IER5 IFITM1 IGFBP4 IGSF3 IL6 ILK IMPA2 INAFM1 INSIG1 INTS8 IQGAP2 ISYNA1 ITGA5 ITPRIP JSRP1 JUNB JUND JUP KAT2B KCNN1 KCNN4 KEL KIF2A KIT KLF1 KLF6 KLRF1 KRCC1 KRT19 LAPTM4B LAPTM5 LARP1 LBR LCOR LDHA LETM1 LETMD1 LGALS1 LGALS3 LIMK2 LIN28A LMO2 LPCAT1 LRRC47 LRRC59 LSM3 LYL1 LYN LYSMD2 MAGI3 MANEAL MANSC1 MAP1LC3B MAP3K3 MATN1 MBD3 MBOAT2 MDK MED13L METTL25B MEX3B MFGE8 MGARP MGAT3 MIIP MINPP1 MITF MKNK2 MOCS2 MPC2 MPST MRAP2 MRPL16 MRPL47 MRPL48 MRPL49 MRPS10 MRPS23 MSL2 MYB MYC MYEOV MYL4 MYLIP MYO1D NABP1 NADK NAIF1 NAP1L4 NAT10 NAV1 NCOA1 NCR3LG1 NDUFB4 NDUFB9 NEDD4L NEK9 NENF NET1 NFE2 NFKBIA NLK NMU NPW NR2F2 NRIP1 NSMCE2 NT5C2 NUCB1 NUP58 NUP98 OR2AT4 OR2B6 P2RY1 P4HB PARD6B PCTP PDCD4 PDCL2 PDLIM1 PDZD8 PFKFB4 PFKL PGAP2 PGAP3 PGLYRP4 PHB1 PHF19 PHLDB1 PICALM PIK3CB PIM1 PIM2 PKM PLAAT3 PLIN2 PLIN3 PLP2 PNRC1 PPP1R14C PPP1R15A PPP1R35 PPP1R9B PPTC7 PQBP1 PRDX2 PRELID2 PRKAA1 PRKAR2B PRKCA PRKCB PRNP PRSS23 PSAP PSMA1 PTBP1 PTDSS1 PTGER3 PTGES2 PTGR3 PTPRC PYCR2 RAB31 RAB7A RAC3 RAD23A RAD54L RAE1 RALB RBCK1 RBM38 REEP5 RELN RHAG RHOG RMDN1 RNASE1 RNASEH2A RNASET2 RNF182 RNF213 RNF24 RNH1 RPN1 RPS6KC1 RTN4 RYBP S100A11 S100A6 SACK1A SAMSN1 SARS1 SARS2 SAT2 SCARB1 SCG3 SEC61A1 SEMA7A SENP7 SERPINH1 SIAH2 SIGIRR SKA1 SLC10A4 SLC13A3 SLC25A37 SLC25A39 SLC26A11 SLC29A1 SLC2A3 SLC39A3 SLC4A1 SLC6A6 SLC7A5 SMARCD2 SMG8 SMIM1 SNX18 SOCS3 SOS1 SP6 SPACA3 SPCS3 SPTA1 SRD5A3 SRSF7 SSBP2 SSBP4 ST3GAL5 ST6GAL1 ST7 STAR STAT5B STC2 STEAP1B SUOX SVIP SYNGR1 SYNJ2 SYT10 TAC3 TAF10 TBC1D17 TEAD1 TEX15 TFRC TGFBR1 TGIF1 THADA THEMIS2 TKT TLCD4 TMA16 TMEM106A TMEM141 TMEM183A TMEM98 TMOD2 TMSB10 TNIK TPD52L1 TPP1 TPST2 TRANK1 TRIB2 TRIM24 TRIM27 TRIM38 TRIM5 TRIM58 TRIR TRMT1 TRPV2 TSKU TSPAN5 TST TTF2 TUBA1A TUBB2A TUBB4A UBC UBE2D2 UBE2F UBE2S UROS USP6NL VCL VEPH1 VGF VPS16 VPS45 WDR18 WDR83OS WIPF3 WNK1 WRNIP1 XPC XPR1 YPEL3 ZC3H8 ZDHHC19 ZEB2 ZFP36L2 ZFPM2 ZHX1 ZKSCAN8 ZMYND8 ZNF121 ZNF165 ZNF273 ZNF431 ZNF518B ZNF582 ZNF672 ZNF700 ZNF706
